Paper: PMC5342167
Source: Rummagene, which extracts columns of genes from supplementary tables. Genes are given as human symbols even where the study used another organism, and not in the table's order.

Column: oncotarget-07-72356.nxml--Category
Caption: located on the PARs in mice or do not possess a murine homolog (Table **2**)  Human PAR genes and their location in the murine genomePAR1 GenesGTPBP6PPP2R3BSHOXCRLF2CSF2RAIL3RASLC25A6ASMTLP2RY8AKAP17ADHRSXZBED1CD99XGPAR2 GenesVAMP7IL9R
Genes (13): GTPBP6, XG, P2RY8, AKAP17A, SLC25A6, ASMT, IL3RA, IL9R, VAMP7, ASMTL, SHOX, DHRSX, CD99

Column: oncotarget-07-72356.nxml--Human_PAR_Gene
Genes (16): GTPBP6, PPP2R3B, AKAP17A, CRLF2, CD99, ZBED1, DHRSX, CSF2RA, IL3RA, XG, P2RY8, ASMTL, SHOX, IL9R, SLC25A6, VAMP7
